Gene lists read by software from the paper's tables and supplementary files (Rummagene). Names were converted to human gene symbols, whatever the organism studied; row order is not kept.

Genes (27): ACSL3, ALG8, ARF3, ATIC, ATP5F1C, ATP5PD, CLTC, COPB1, EED, GOLGA4, GPATCH8, KIAA0232, LSM3, NCOA6, NME1, RHOA, RNF103, SAP18, SEC13, SEC24B, SNX4, TM9SF1, TMEM41B, UBE3B, UTP14C, YIPF6, YTHDF3
Column: 1471-2105-9-488.nxml--Gene_symbol
Caption: the highest SGPC values from each data set are summarized in Tables 2 and **3**  High SGPC pairs, lungTM9SF1TMEM41BUTP14CGOLGA4RHOARPS20*LSM3KIAA0232SAP18EEDGPATCH8RNF103COPB1ACSL3UBE3BSEC13YIPF6CLTCSEC24BALG8ARF3ATP5C1ATICNCOA6NME1ATP5HYTHDF3SNX4

Paper: PMC2613418
